Source: Rummagene, which extracts columns of genes from supplementary tables. Genes are given as human symbols even where the study used another organism, and not in the table's order.

Genes (19): CXCR4, CCR4, CCR7, CD38, CD19, ICAM1, ITGAL, CD8A, CXCR3, IL7R, CD27, TNFRSF9, CXCR5, CCR5, CD5, CD4, CD58, B3GAT1, CD69
Column: koni-08-04-1570774.nxml--Marker
Caption: Whole blood samples were directly mixed with fluorochrome-coupled antibodies (see complete list in **Table 4**)  List of the antibody specificities, clones, fluorochromes and suppliers used in the studyB7-H3 (CD276)BTLA (CD272)CCR4CCR5CCR7CD11ACD127CD137CD19CD25CD27CD3CD38CD4CD45RACD45ROCD5CD54CD57CD58CD69CD8CTLA-4 (CD152)CXCR3CXCR4CXCR5Gal-3GzAGzBHLA-IILAG-3LAMP1 (CD107a)PD1PERFORIN

Paper: PMC6422371
